Paper: PMC12008204
Source: Rummagene, which extracts columns of genes from supplementary tables. Genes are given as human symbols even where the study used another organism, and not in the table's order.

Column: 41467_2025_59002_MOESM4_ESM.xlsx-Table_S1-sheet1-Unnamed_1
Genes (261): BAZ2A RPS3A USP1 ZNF148 IWS1 MLLT6 SAP30BP RAD51AP1 CENPC TFAP2A ZFAND6 ZNF638 KRT6B TAF9 YAP1 RECQL5 WAC PUF60 EPB41L2 SPAG7 TARDBP DDX3Y CTDSPL2 RRP8 MAX DDX42 HNRNPD INTS12 SAFB2 ZNF281 KLF4 HNRNPA1 EXOSC10 AFF4 NUP98 KRT8 ERH PCLAF PSIP1 KIDINS220 MNX1 RSBN1L ZCCHC17 BRD4 RAB40A BRD7 E2F7 CTR9 TOPBP1 HNRNPR SECISBP2 CCDC122 ZNF609 ADAR RBBP6 AKAP17A BCORL1 WIZ U2SURP YY1 UTP14A DDX10 HNRNPUL1 CWF19L2 NSRP1 RNPS1 PIAS2 NOP14 TENM3 CKAP2 PAPOLG MCPH1 TLK2 MGA BARD1 ESF1 DYNC2I1 COA6 ANKRD11 PHF8 WDR43 TRIP12 IFI16 TRIR USP36 RBM17 KPNA3 ESCO2 ILKAP ZNF280C AATF CRAT H2AZ2 LMNA MYH6 NPM1 TP53BP2 UNG MIS18BP1 EPS8L2 CFDP1 BAZ1B CCDC86 ESS2 PIK3R4 RBM41 RXRA UBA52 SNRNP200 GTF2F1 BTBD8 C1orf35 JPT2 CKAP2L DDX54 APEX1 CGGBP1 NSD3 RBM39 POGZ SPTBN5 PQBP1 RRP1B EMG1 CHMP4B RAI1 ATRX CUL3 HNRNPM EEF1A1 TNFRSF1B TDP2 RPL18 MAFK HMGB1 TXN RBM15 SNRPD2 ARHGAP11A NSD2 GPATCH4 KMT2A TOP2A AP3D1 CBX3 HTATSF1 SF3B2 TAOK1 KRT16 ZNF687 CSDE1 UBN1 PPIL4 TPR NOP56 PARP1 PC CIRSR NKAP NIPBL CDC73 TCHP SYNPR NOSIP RBM22 RPRD2 WDR70 CENPU RBM34 ITSN1 ILF3 HMGA1 PAF1 NELFA PRPF40A TNRC18 RNF169 ZNF608 H1-5 BLM MINPP1 PRSS1 KRT27 UPF3B SUPT16H TCOF1 PDLIM5 CUX1 CHD1 CLSPN GTF2I ANXA1 ZNF106 REXO1 TCF20 HDIP1 SRRM2 PKN3 GCC2 UBTF PSME3IP1 TPX2 SSX2 LARP7 FAM50A BRIX1 PEG10 EDF1 SF3B1 ZMAT2 KIN KDM5A POU4F3 CDCA2 RECQL DHX57 CEBPB C1orf52 ALYREF MPG DDX55 ALKBH2 GTSE1 RPS14 CDYL RBM25 LIN54 C5orf24 NFIX RRP36 WDR36 SPEN MCM10 SMARCA5 RFC1 ZFP36L2 BAZ2B MYH11 CSE1L MIDEAS SUGP2 NAT10 CHAF1A PLEC DDX5 DHX9 NUCKS1 TCF12 RP9 DHX16 HDLBP SMARCD3 IMP3 CASP8AP2 UBAP2L BRCA1 UBE2T CDK11A FOSL2 PWWP3A NECAP2

Column: 41467_2025_59002_MOESM4_ESM.xlsx-Table_S1-sheet2-Unnamed_2
Genes (393): SAFB2 DKC1 RECQL5 EDF1 KRT1 ILF3 ILKAP WDR36 PINX1 PPIL4 PRPF4 NECAP2 SPEN CWC27 ITSN1 AFF4 BRCA1 CUL3 RSRC2 MECP2 C1orf35 RNPS1 MAX TSR1 HNRNPR NELFA MAFK PITX1 CLSPN RBM34 PUF60 CDKN2AIP ZNF148 ZMAT2 DDX3Y PSIP1 RBM25 RAI1 ZNF281 DDX21 ADAR C1orf52 PHF8 DDX17 UBTF CHD3 RNF169 MCM10 RACGAP1 UBE2T TPR KLF4 SPTBN5 HNRNPD UPF3B NUCKS1 WDR70 MCPH1 ELOA CHLSN EBNA1BP2 CHAF1A SPAG7 TCF12 CSRP1 TAOK1 CDK11A NUSAP1 REXO1 UTP14A TFAP2A EPS8L2 USP36 AHCTF1 ANXA2 RP9 SNRNP200 IKZF2 RSBN1L AKAP17A KPNA3 WIZ PHIP FOSL2 DNAJC17 UBN1 DDX54 PCNP KIDINS220 ARHGAP11A SNW1 POGZ RBM41 MLLT6 GPKOW JPT2 RBM15 MINPP1 E2F7 LARP7 REXO4 C5orf24 ESF1 PWWP3A DDX3X NSD2 GPATCH8 NSRP1 IMP3 LIN54 PKN3 ATRX H1-5 ZC3H4 RPL29 RBM28 KIN TARDBP KDM5A DDX50 HNRNPUL1 MGA TP53BP2 CBX8 KRT5 BUD31 NAT10 RPS14 ZFP91 NOL6 UBAP2L SON RBM22 TAF9 SF3B1 NOL8 COA6 GTF2I PEG10 TCF20 YAP1 MPG BRD7 EEF1A1 ZCCHC17 SECISBP2 ISG20L2 ERH DDX10 DIDO1 HTATSF1 CHAMP1 UNG MIS18BP1 SYNPR ZNF609 CRIP2 GATAD2B CSE1L UBA52 NUP98 DHX9 POP1 SF3B2 KRT10 PAF1 TOP1 NFIC KNOP1 SUB1 CKAP2L CWF19L2 AATF SMARCA5 DYNC2I1 HDIP1 SMARCD3 RBM17 ZRANB2 DDX55 SNRPD2 PCLAF TCHP HELLS PDAP1 ESS2 YY1 CIRSR CDC73 ZNF608 ZNF638 PC MIDEAS SSX2 TCOF1 KRT16 MFAP1 CTR9 NIPBL MTDH NBN GATA2 KRT9 GCC2 KIF18B BYSL HMGB1 AP3D1 POU4F3 RBM19 RAB40A CHTOP ZFAND6 BARD1 CCDC122 USP42 KMT2A TDP2 ARL6IP4 NOP2 H2AZ2 SUPT16H CCDC59 PSME3IP1 HP1BP3 TDRD3 PQBP1 KRT14 TNFRSF1B RBBP6 ZC3H14 TNRC18 DDX42 TRIR PRRC2A PPP1CC CENPC CSDE1 ALKBH2 SART1 ZFP36L2 ZNF512B CWC25 IFI16 SRFBP1 LMNA MYO6 PLEC PRSS1 USP1 CBX3 EPB41L2 CHD1 SPATS2 DDX5 CRAT SFPQ PIK3R4 TMPO ALYREF APEX1 TPX2 TAGLN2 RPS3A FAM50A CASP8AP2 U2SURP KRT8 NKAP RBM39 PARP1 NFIX CENPU CFDP1 PPP1R10 ANXA1 RPRD2 BCLAF1 EMG1 CEBPB ZC3H18 SUGP2 RRP36 MYH11 ANKRD11 TOP2A CGGBP1 PIAS2 TXN TRIP12 BTBD8 COIL SYNCRIP RSBN1 HNRNPM KRT2 RAD51AP1 NOSIP HNRNPA2B1 ZNF687 LYAR ZNF106 GTF2F2 DHX16 BOD1L1 SRRM2 NKTR CDYL CUX1 THRAP3 FLNA DHX57 RRP8 TLK2 NPM1 EXOSC10 CKAP2 JUNB IWS1 C12orf43 ZNF280C TENM3 CBX4 BAZ1B BAZ2A HDGFL2 RBM10 CEBPZ GTF2E2 FRG1 WAC BAZ2B CCDC86 MYH6 RXRA NOP56 RTF2 TOPBP1 CDCA2 SAP30BP GPATCH4 BRIX1 MYBBP1A EMD BCORL1 POLDIP3 POLR1F DDX18 TBL3 CTDSPL2 RFC1 GTSE1 NOP14 DDX27 HNRNPA1 RBM14 RCC2 SRP14 MKI67 DNTTIP2 NSD3 BMS1 UTP3 ESCO2 CDCA5 PDLIM5 DDX46 BBX HDLBP GTF2F1 CCDC137 RECQL WDR43 RSL1D1 HOXC11 KRT6B STEEP1 PRPF40A BRD4 MNX1 RPL18 NUCLEOLIN INTS12 FSAF1 SARNP PAPOLG CHMP4B KRT27 PHF3 FEN1 RRP1B HMGA1 BLM

Column: 41467_2025_59002_MOESM4_ESM.xlsx-Table_S1-sheet3-Unnamed_2
Genes (291): STEEP1 AATF RTF2 RBM17 LENG1 RAI1 LARP7 GPATCH8 SCML2 KRT9 JUNB BOD1L1 CBX8 ISG20L2 NSD2 MRE11 CDK11A DIDO1 NKAPD1 TBL3 KPNA3 KRT1 H1-0 SLX9 TAGLN2 H2AZ2 SAP30BP AHCTF1 BMS1 HMGA1 GTF2E2 MCM10 HNRNPH3 SKA2 REXO4 CWF19L2 BRIX1 PDAP1 JPT2 RBM14 SRFBP1 ZCCHC17 WDR36 POLDIP3 MKI67 HMGB1 FEN1 ZC3H11A C12orf43 CWC15 TDRD3 RPL29 ZFP91 RPL22 EBNA1BP2 NAT10 ZC3HAV1 KRT2 CWC22 FRG1 SGSM1 DENND4A PHIP CDCA2 SRP14 CDC73 RBM39 NIFK LYAR TRIP12 SF3B1 BUD31 CBX4 IFI16 ZC3H18 ABCF1 PC HNRNPA2B1 FSAF1 ILKAP DDX5 TSR1 PRRC2A EXOSC10 PINX1 SRRM2 HNRNPL SUPT16H VAV3 MPG DDX46 NIPBL EHMT1 RBMX2 BCORL1 DDX50 PITX1 NOL8 MGA HNRNPU SPATS2 WDR46 RBM19 MECP2 ZNF512B GTF2F2 RNPS1 TCOF1 RSBN1L ZMAT2 SNRPD2 FLNA ZNF687 PPAN PCBP1 SRRM1 SPATA7 TOP1 SUGP1 PPP1R10 POP1 ZC3H4 RBM10 HNRNPA1 C5orf24 CDKN2AIP RP9 HP1BP3 SF3B2 NOL6 ANXA2 NOP2 RBM28 BRD4 C11orf58 GTF2I PHF3 EIF3H UTP14A ZNF106 NKTR BBX DDX21 DDX18 CHD1 DNAJC17 C1orf35 CDK12 USP36 PAPOLG BAZ1B RACGAP1 GATAD2B NBN HOXC11 TPX2 MTDH CKAP2L MYO6 ZNF148 DNTTIP2 KRT13 CRIP2 CWC27 RRS1 CHAF1A NUFIP2 SFPQ MBD4 NFIC HMGXB4 TAF15 KRT10 CWC25 CHD6 RPL13 H4C1 CEBPZ EDC3 PYM1 PRP4K NUSAP1 IKZF2 SARNP ZC3H14 FOSL2 BYSL DHX9 RSRC2 YAP1 TOP2A ADAR BRD7 RBBP6 KIF18B PRPF4 UNG FXR1 TPR SNRPF ZBTB43 C18orf21 SNW1 RRP1B CCDC59 KRI1 PQBP1 SLTM ERH GATA2 CENPU CHLSN USP42 TMPO SYNCRIP RSL1D1 HNRNPA0 CCDC137 KRT8 HOXD11 DDX11 NUCLEOLIN HNRNPM POLR1F DDX3X ALYREF MFAP1 PPIG RCC2 COIL HDGFL2 PPP1CC EMD EIF4B TDP2 FIP1L1 SUB1 ESF1 INO80B DDX27 TXN SART1 DHX16 UTP3 RBM22 AFF4 HELLS PSIP1 CHTOP KRT5 NPM1 RBM34 WDR86 BCL11B RAD51AP1 CDCA5 KNOP1 CUL4B GPATCH4 TCEA1 SAFB2 GPKOW CSNK1A1 ELOA FAM76B THRAP3 TCF12 DDX17 DKC1 SON ZRANB2 BCLAF1 NOSIP EHD1 PRKRIP1 RSBN1 PLIN4 CHAMP1 KRT14 CSRP1 NCBP3 ACIN1 CHD3 RNF169 ZMYND8 MYBBP1A PCNP RXRA NOP56 ZNF638 ARL6IP4

Column: 41467_2025_59002_MOESM5_ESM.xlsx-Table_S2-sheet1-Supplementary_Table_2_Enriched_proteins_by_mass_spectrometry_at_chr9_satellite
Genes (295): NFIB RPL7L1 BTAF1 HMGB2 ZNF281 TRIP13 SLF1 RRP36 SKA1 CKAP2L L3MBTL2 SYMPK TMEM33 TFAP4 TBX1 HOXC11 MARK3 CDCA7L NSD1 SMCHD1 NOC3L ORC4 POLR1B LMNB2 MECP2 SMARCD3 KLF10 CBX3 BAZ1B IER2 ORC2 TPP2 CDC45 UNG OIP5 BRD4 BCORL1 RAD18 CTDSPL2 BRIP1 FANCI PSIP1 LEO1 RPS15A MCPH1 PPP6C ZNF326 CLSPN RLIM PTPN2 ELK3 GPS2 PMS1 C5orf24 RECQL5 MIS18A DNMT3A BRCA1 JADE3 IK RBM10 HMGA1 ZNF24 FOS ASB3 RAI1 CSNK1E ZMYND8 MTA2 SGO1 TMPO SERPINB6 ETV6 MSL2 CLOCK SLC25A11 BCOR SUGP2 RAD51AP1 MCOLN3 SKA3 LRWD1 GTF3C1 FOSL2 LAS1L ATAD5 XRCC1 TPX2 CWC27 PIMREG HMGB1 UIMC1 AURKB DDX10 ZBTB33 PHF23 FANCA PSME3IP1 WDR43 SMARCA4 MYBL2 CMSS1 NSRP1 RIF1 TKT SNW1 CHD6 DDX24 WDR76 SURF2 HSF1 ZNF512 PAX9 GTF2F2 CCDC174 HOXC10 IWS1 RPA1 DNTTIP2 PLK1 ORC3 TCEA1 SBNO1 NUP188 NOSIP SEC22B GPATCH2 PUM3 TCF12 CBX1 NUSAP1 BARD1 HERC1 REV3L NFIC JUNB SENP6 NOC4L BMS1 LMNB1 NOL8 DNMT1 GTF2B XPO1 C1orf52 ZBTB21 ZNF8 DDX54 CDCA5 MTMR6 DPF2 SUB1 COPA PDS5B ICE1 TAF7 MBD3 POLD1 PHF21A FLYWCH1 NUMBL CEBPB MYBBP1A NACC1 MCM10 HP1BP3 NOP58 PINX1 ZNF148 PAK2 NOC2L TADA3 STEEP1 MRE11 CFDP1 FBXO38 BBX QRICH1 HIPK1 CHAMP1 MBD1 XPOT DCTN5 CDC5L DNAJC9 CHRAC1 GINS1 INTS12 SLC25A1 UTP23 UBTF RPF2 SKA2 GLYR1 PRKDC CENPT HCFC1 TBL3 ZMYM6 DKC1 SMNDC1 PIAS4 GPATCH11 USP1 FBXO22 CXXC5 FTSJ3 DUSP2 MON2 KMT2A KPNA1 HELLS RBBP4 NSD2 PNKP JADE1 NUDT16L1 ZNF280D RNPC3 BAZ2B ZXDC PHF8 IMP3 KDM3B DDX52 FANCD2 ATM DUSP11 ZFP91 CTBP2 REXO4 NCOR1 BRD1 MLLT1 TTI2 MGA PWWP2A SMARCAL1 TRIM27 BLM NCAPD3 DOCK11 PALB2 BYSL ANKRD11 EME1 UTP18 MIER1 POLR3F PES1 DDX31 MSL1 ZBTB10 BRIX1 EMD BOD1L1 LANCL2 TGIF1 BMI1 ELF2 INCENP NOL7 THTPA HEATR1 ERCC6 TAF15 ZMAT2 SGO2 KIF2C NAT10 SETD5 ALMS1 RBM45 HNRNPUL1 RBM12B CDCA2 MKI67 KDM2B MAMLD1 ELOA ANLN POLR2B ERCC4 FBXO28 LBR JUND WEE1 DDB1 BEND3 NFIL3 PCGF6 HAT1 DCLRE1A RECQL HDGFL2

Column: 41467_2025_59002_MOESM5_ESM.xlsx-Table_S2-sheet1-Unnamed_1
Genes (143): USP36 NOC3L MTARC1 PAF1 FLYWCH1 AATF RECQL5 CEBPZ BARD1 MYPN EIF4G1 CCNB1 LIMCH1 RMI2 RPL15 EMD VAPB NOP53 RPS3 CDYL2 CCT8 FTSJ3 BYSL KRR1 PUM3 EIF3C IMP3 MTDH NOL7 BEGAIN UNG RPL10 SMCHD1 ZC3HAV1 BRIP1 GTF3A EDC3 NECAP2 KRT16 TOP3A CMSS1 POLR3F PIMREG LAS1L YTHDC2 UTP25 LRIF1 SGO2 TCEA1 KRT1 TBL3 ATXN10 TNRC6A ZNF770 ABT1 MKI67 KRT17 NOSIP ZNF280D WDR43 MINK1 HTATSF1 SEC22B FANCM WWTR1 ERCC6 NOL8 RPL19 ANXA2 UTP14A KPNA3 RMI1 ICE1 BRCA1 COPA NF2 COIL ALB RPF2 RPA1 AP3S2 BLM NAT10 PHRF1 POLR1E CDCA5 NMT1 MELK HJURP DKC1 PDLIM1 CTTN KLF10 BMS1 ORC2 RPL7 PHF8 APEX2 SYTL4 KRT6C RPL6 ORC4 SPATA2 LANCL2 EIF4G2 KRT14 PIAS4 MYBBP1A SLC25A3 NUFIP2 ETAA1 HNRNPUL1 SLF1 REXO1 YAP1 CEP350 MGST1 DDX10 SMARCAL1 XRCC1 DHX57 ANKRD11 KRT6A TNRC6B ZMYM1 SUGP2 ZNF280C KRT5 ELOA ZFP91 RPL4 CTR9 CXXC5 NOPCHAP1 MYO6 SF3B1 OAS3 CDYL RPS9 PES1 ATRX ZNF106 WDFY1

Column: 41467_2025_59002_MOESM6_ESM.xlsx-Table_S3-sheet1-Supplementary_Table_3_Enriched_proteins_by_mass_spectrometry_at_LINE1_elements
Genes (518): CBX2 FAM50A DNTTIP2 CUX1 MIS18A MIDEAS SNIP1 ARL8A UBN2 TRIR PRPF3 ATF7IP SCAF11 LSG1 ATF7 ELF1 HLA-B DLST CDYL2 AFF1 CBX5 SART3 RAD51AP1 BAHD1 ZNF512B TOPORS DDX39B FSAF1 MRPL18 NELFE ZNF646 MED8 HDGF CHD7 TEAD3 NCOA2 WDR43 CHERP HSPA4L ELK3 SPOUT1 MLLT1 UBN1 ZCCHC4 SPEN GTF2I ZEB2 RANBP10 DUT RACGAP1 JADE3 RBM7 H1-10 MT-ND1 RPUSD2 GZF1 RBAK ZXDC RFX5 DONSON SSB BHLHE40 NTHL1 JADE1 ATXN7 CBX8 RNF111 RRP15 MRE11 ZNF148 CCDC137 HIRA TRMT112 TACC2 CENPC KHDC4 ENTR1 ATXN1 BRWD1 MFAP1 PARP12 ZBTB21 PNKP TFIP11 DLX1 TRIM28 MYSM1 PPIL4 MUS81 BNC2 ASCC1 CBX1 RSRC1 YTHDF3 NPM1 TGIF1 OIP5 KAT6A NFIA BCORL1 ZBTB4 STK17A JMJD1C RRP1 NUFIP2 PHIP INCENP MKI67 SIX5 MNAT1 RAD17 GMEB2 N4BP2L2 ZCCHC8 NUCLEOLIN ERP29 DHX38 RBM17 ZHX1 UCHL5 MPDZ ZGRF1 TBCE TMEM65 ABL1 GLMN SCAF8 EAF1 KDM5A CHLSN MCPH1 BUD31 ILKAP SAFB2 SAP130 SCO1 PTBP3 YLPM1 JARID2 CIC PCF11 NCOA3 NCOR1 SNX3 ACP1 BOD1L1 DCLRE1A ACTR5 ZNF292 MTRR USP39 UBTF NSMCE2 SLX9 ZEB1 ZNF174 TET2 SENP7 MRPL35 TFDP1 AURKB KMT2B RDH14 HNRNPC INTS13 NFX1 CCAR1 KDM3A GET3 RRP36 SERPINB6 GPS2 IFI16 RBMX2 RNF20 HBA1 NFATC2IP ZNF384 ZBTB41 SNW1 FLYWCH1 MGA CDC5L BBX RBM12 MED13 PIAS2 DNMT1 ZBTB10 NUFIP1 POLR3F HNRNPA2B1 BEND3 BAZ2A SUPT6H QSER1 WBP11 MBTD1 NR2C1 FOS POLA2 ZNF668 CCDC14 PHF2 WDR36 ZC3H3 ZNF638 SLF2 UNG MYBL2 ZSCAN25 HBB PHF3 SDR39U1 ARNT SLU7 RBM10 ATRX HELLS ZNF57 DNTTIP1 ATF3 PALB2 PIEZO1 VEZF1 BRCA1 KDM1A CPSF6 NSD1 POLR1G ZHX2 IK ZC3H11A NFAT5 SMARCC1 ISG20L2 PHF12 ZNF8 SUMO2 RCOR3 ESF1 TP53BP1 PTPRJ GLYR1 PRRC2B FOSB CLSPN MPG CCNL1 ZNF609 PHF21A ANKHD1 CARHSP1 SEC11A ELL MPHOSPH8 MAML1 ANXA11 PRCC PRP4K TAF1B CWF19L2 TMPO LIN54 DCAF6 HNRNPL RAVER1 SPTY2D1 BUD13 RHBDF2 OBI1 NCOR2 MIER3 HNRNPK ANKRD12 LCOR RAD18 MAZ TAF9 MACROH2A1 AASDHPPT PGK1 SLAIN2 MICAL3 SMARCD1 PSIP1 TFAP2A JUND RBBP8 ALKBH5 PINX1 CAPNS1 PWWP3A ANKRD11 VPS39 ZMYND8 CHD4 LATS2 RBBP6 NT5C2 TADA3 NCBP3 GOSR1 CKAP2L DOT1L MDC1 ZNF35 EIF3L STEAP4 CPNE8 ORC2 TCF12 TOP1 KIF23 SAFB GTF2IRD1 HNRNPA1 PSME3 RREB1 CDKN2A SON BRD2 U2SURP ZNF420 CDCA8 MCM9 PTGR1 TAB2 ZNF777 CASZ1 ZFP91 PTRH1 BARD1 RNF169 MED15 ZCCHC17 NCBP2 ZNF24 JMJD6 GATA2 PHF20L1 TRIM65 CHAMP1 DSN1 TCOF1 TIAL1 ATF2 KANSL3 ACTR3 CENPF MOSPD1 RIF1 CDCA5 CYLD SENP6 MECOM SF3B2 MCM8 NR1H2 BACC1 TASOR2 GPATCH4 PIAS4 NLE1 TRPS1 PALS1 HTATSF1 KMT2A TFAP4 ELOA WIZ UBE2T CBX3 UTP25 HDGFL2 RBM33 CMIP PWWP2A PPP1R10 STEEP1 SDE2 ZNF217 CCDC86 CSTF2 NIPBL ARID2 ELF2 ANLN XPC POLDIP3 NOP53 KIF2C KIFC1 ZMYND11 ARL8B CENPV KLF5 KLF10 HIVEP1 SIRT7 MAFF TSR1 ZNF629 ZNF362 POLR3G USP33 ARRB2 LRWD1 PUF60 POLR2E SURF6 CEBPB WDHD1 GNA11 USP5 CCDC138 MAP7D3 YAP1 LUC7L2 MRPL43 CEP55 KDM1B WDR5 CDC73 CDC42 ZBTB1 NOSIP SUDS3 NSRP1 DNAJB1 PRC1 H1-4 EEF1AKMT4 SRFBP1 LMNA ARPC4 ZRANB2 ANXA7 KIAA1143 CIZ1 MEN1 SMARCC2 NUSAP1 PPP4R3A BRD4 AHDC1 TLK2 KIF4A HMCES KHDRBS1 ZC3H14 AHCTF1 ERCC6 BCOR MAPK14 ACIN1 ZNF106 CENPT CHAF1A DHX8 RAI1 SAP30BP GATA6 KIAA1671 NSD2 ETV6 ESS2 EMG1 CMTR1 MYL12A TRERF1 UIMC1 HSF2 CKAP2 PIAS1 FUS SRSF8 RCC1 TSEN54 PNN EIF3F MCM10 MBD1 NEMP1 TPX2 RING1 CDCA2 CBLL1 E2F8 SCNM1 MTF2 SMARCE1 RSF1 MECP2 RLIM H1-5 UFM1 PRPF18 ZNF451 ERICH1 NFIC MED25 DGCR8 UBA1 ZMAT2 TLE3 TOX4 SRRM2 BEGAIN MACIR SAP18 CACTIN ANP32E GNAI1 SREBF2 S100A4 E2F6 PCGF6

Column: 41467_2025_59002_MOESM8_ESM.xlsx-SData5-Supplementary_Data_5_ENCODE_ChIP-seq_data_used_in_this_study
Genes (85): IFI16 SAFB HDGF SNIP1 SREBF2 ZEB1 KDM1A ATF7 FUS ZEB2 BRCA1 RREB1 PHF21A ATF2 LCOR CBX3 CHD4 NR1H2 ZHX1 MTF2 NELFE SMARCC2 HNRNPK SIX5 ZNF24 MAFF JARID2 ZBTB4 NR2C1 SMARCE1 ZBTB21 GLYR1 SPEN KLF5 TRERF1 ZNF451 NCOR1 E2F6 ZBTB10 MIER3 NCOA2 CBX5 DNMT1 ELF2 ATF3 TFAP4 ZNF174 ZNF668 ZHX2 CBX8 BRD4 MBD1 ZNF217 CBX2 FLYWCH1 BHLHE40 ZNF777 MAZ RFX5 JUND NFIC GATA2 BCOR HIVEP1 ELK3 ZNF148 RBAK ZNF8 FOSB GZF1 HNRNPL KDM5A ZNF512B CUX1 TRIM28 ETV6 ZBTB1 MECOM E2F8 CEBPB CDC5L KLF10 CBX1 SAP130 ATRX

Column: 41467_2025_59002_MOESM8_ESM.xlsx-SData5-Unnamed_3
Genes (68): GTF2B ZBTB33 HOXC10 HNRNPUL1 JUNB MTA2 NCOR1 L3MBTL2 UBTF ZXDC CDC5L CXXC5 TRIP13 DPF2 JUND BRD4 ZBTB10 MYBL2 GLYR1 HCFC1 CBX1 ZNF281 ZNF326 ZNF280D FLYWCH1 NFIC NFIB CLOCK ZFP91 MIER1 KMT2A ZNF148 TCF12 BRCA1 ZBTB21 ELF2 PHF8 CBX3 FOS NFIL3 PHF21A MBD1 CHAMP1 DNMT1 TFAP4 KLF10 TAF7 MGA BMI1 CEBPB HSF1 SMARCA4 ZNF24 CTBP2 KDM2B FOSL2 POLR2B CENPT ATM ETV6 ELK3 HMGA1 MLLT1 BCOR ZNF8 REXO4 TAF15 ZNF512
